Paper: PMC11779892
Source: Rummagene, which extracts columns of genes from supplementary tables. Genes are given as human symbols even where the study used another organism, and not in the table's order.

Column: 41467_2025_56363_MOESM1_ESM.docx-1-Antigen
Genes (27): IL7R, CD8A, ICOS, CD28, NCAM1, B3GAT1, CCR6, CD38, CD27, ENTPD1, PDCD1, CD69, IFNG, PECAM1, CD44, CR2, CXCR4, FOXP3, CD4, KLRB1, CXCR5, CTLA4, CD19, CXCR3, EOMES, TIGIT, CD200

Column: 41467_2025_56363_MOESM4_ESM.xlsx-Feuil1-Supplementary_Data_2_List_of_the_significant_genes_per_cluster_identified_in_the_figure_2F
Genes (916): BATF, RPL22L1, OST4, SNU13, GNPNAT1, POLD2, MAGEH1, PYCR1, SLC43A3, IFI44L, PNO1, PFDN2, PREX1, GRAMD1A, ZNF638, CNOT6L, ANAPC16, HMGB2, SH3BGRL, RPL21, STX11, RHBDD2, RPS9, C14orf119, TATDN2, PTPRE, H2AZ2, NUCB1, OGDH, ANKRD28, IQGAP1, KLF10, DCAF11, TRMT1, SDCBP, IL4, CST7, TFRC, NPC1, FDX1, SLU7, IRF7, NR3C1, GPR183, RPS11, ECI2, RBMS1, DNTTIP2, UTP4, NIN, CD48, SYNCRIP, LRCH3, ABCE1, PRKCQ, CASP8, ZNG1E, LAPTM5, TXK, SKIC8, PHIP, RAI2, TNFSF10, MYL6, MTHFD2, ACTR3, SLAMF1, TRMT10C, SNRPB, S100A6, ARFGAP3, BTG1, SERPINB9, RPL27A, GPX4, RPN1, PSMB9, EIF3G, CIRBP, ABRACL, ICA1, PDE6D, TPT1, COX5B, KBTBD7, DECR1, CMTM6, STAT3, ARID4A, CLN5, CARD16, ARID5A, RPL13, DCP2, IDS, U2SURP, SNRPG, TNFRSF9, GABARAPL2, CARD8, VRK3, COPS7A, CCT5, TRAK2, SESN3, SESN1, IL7R, RPL37, IRF2, FARSA, HM13, CTPS1, TOMM40, RPS6, ZNF292, PRKD3, METTL8, GEM, ARLN, RPA1, PCM1, PTTG1, UBC, CD83, NBR1, APLP2, H3-3A, TTC39C, RPS24, TALDO1, VSIR, DDX21, XCL1, ARID4B, OS9, DOK2, CCND2, NUCB2, ZC3H14, JTB, CALM2, HLA-C, MALT1, NEU1, DYNLRB1, B2M, SUB1, HERPUD1, LPAR6, SELL, RPS4Y1, TENT5C, RPL5, TMEM70, IFI6, WDR1, RPS28, SEC13, EPOP, RAB27A, GZMB, CHN1, NOP16, TIMM8B, ARID5B, RPL9, RPL34, CHD2, SFT2D1, PDHB, ATP1B3, XCL2, RPL7A, CALM3, ATM, PFKFB3, TMSB4X, TMBIM6, PTPN6, TMEM165, HLA-DRB1, IFNAR2, HMGN2, TMEM273, P4HB, IL18R1, NR1H2, BAG1, IFI16, ITM2B, SERBP1, CD74, TUBA1C, SAMD9, ABI1, IL10, SAT1, PNRC2, RPL3, ORC5, FAM174C, GK, ATP6AP2, MDH2, ARC, ARPC5, IL4I1, CD40LG, POMP, S1PR1, FYB1, FTH1, CHSY1, SYNE2, RPL39, ITSN2, RPS25, SERINC1, ARPC2, CDC37, NRBP1, AHI1, FURIN, SMCO4, SPOCK2, COX6A1, TRMT112, AZIN1, YIPF3, RPS16, RPL18A, TSC22D3, RPL41, CASP3, BID, ATXN3, BTLA, IFITM2, CXCR3, SRGN, GPR35, QPCT, DHRS3, ITGB1, SMARCA2, BTG2, LDHA, IL1R1, DIMT1, METTL21A, RSL24D1, ARPC1B, YPEL5, RPL14, CCT2, B3GNT5, NME1, CCL5, SH3BGRL3, AAGAB, HMGA1, FKBP1A, SPCS2, RPL10A, CD84, LAMTOR4, ITM2A, GCNT1, EMB, CCND3, XPNPEP1, RAB8B, ARHGDIA, PA2G4, MIS18BP1, NPM1, NDFIP2, CLPP, MAPRE2, EIF2S2, NHERF1, AP1AR, ADGRE5, GPI, DENND2D, PTTG1IP, TUBA1A, CFL1, RPS7, EBNA1BP2, CTSL, EIF1B, MT-ND4L, FERMT3, CXCL13, PCMT1, HACL2, SNX9, IFNG, TMEM50A, HTATIP2, RAD23A, EMP3, MT-ND4, IRF8, CD46, PGAM1, CCDC186, MDH1, NDUFV1, BZW2, CYTH1, EIF5, WSB1, CHMP2A, ISOC1, ZNF165, NDUFAF8, NDUFS4, ARAP2, TNFSF14, CDO1, EID1, WDR43, IL3, H4C3, STXBP3, NOLC1, H2AZ1, YBX1, THBS1, HBP1, APOBEC3G, SDC4, IL17A, FKBP11, GIMAP5, TM9SF2, DDX5, CBFB, SRSF5, SLIRP, HLA-DRB5, APOBEC3C, CRADD, CD5, RPL15, CREM, TSPYL2, NACA, CDC42SE2, NR4A2, MAF, EIF3M, NAMPT, RPL32, WBP2, FGL2, RANBP1, IL22, TRAF1, FKBP5, ENOPH1, SATB1, BBLN, TIAM1, ABCB1, FGD3, LEPROTL1, ARL6IP5, TOMM5, ALOX5AP, TARS1, PPP2R5C, SLA, RAB11A, HNRNPA1, CLEC2D, COQ8A, CD44, TECR, DAZAP2, PCGF5, SLFN5, FOSL1, TPM3, ACTG1, SARAF, IK, CSF2, USP47, DTHD1, PYHIN1, RPS23, ERP44, DBI, SNRPE, HNRNPH2, UBASH3B, POLR1C, CD99, RPS3, COX6B1, NOP2, AP3M2, VAMP8, SERP1, TIGIT, SNRPD1, ATP6V1D, TNRC6B, GBP2, CORO1C, OSTC, RPS8, NAA20, RPL19, SAE1, LDHB, RPS27A, IFRD2, C5orf22, COXFA4, ELF1, SLC7A5, ISCA2, RPL12, NDUFC1, SMC4, COTL1, CTSH, EPSTI1, AKAP13, PTMA, BCAT1, CTNNB1, IGFL2, RPLP0, RHOG, BSG, ACSL6, GLRX3, LHFPL6, MAP3K4, WDR74, NT5E, HLA-F, NLRP3, HSPE1, EIF6, DKC1, ENO1, OSTF1, PFKP, HMCES, TRAT1, GRAP2, RBBP8, KARS1, IL2RA, NR4A3, XBP1, DYNLL1, BMAL1, MRPS17, EEF2, ANXA5, NDUFB1, COX8A, TIMP1, MRPL51, TRIM21, TMEM230, RBM8A, CCR4, ODF2L, CYB5B, WARS1, NCOA2, GADD45B, BRIX1, PUM3, MT-ATP8, RPL36AL, RPL6, BACH2, RPS14, CCDC28A, ATP6V0D1, UFM1, ZBTB32, SRPRB, AIMP2, CTLA4, TMEM60, RPL4, PPM1G, DUSP11, P2RY10, PSMA6, HDIP1, IL32, TET2, ERN1, DUSP2, SLF2, ATF7IP, SDF4, MDFIC, TBX21, NUS1, SFXN1, TSTD1, TMEM9B, CCL4, ATP5PD, FAM177A1, MAK16, BIRC3, BNIP3L, RPS19, MAP2K3, HMGN3, MTMR6, HLA-DPA1, CHID1, RASSF5, NARS1, CCT3, ARHGAP26, GFUS, CD82, RPL36, RPL38, SGK1, H3-3B, TERF2IP, RPS19BP1, LYAR, BCL10, UQCRC1, AP2M1, TPI1, ANKRD12, KLRB1, IARS1, SYT11, CENPC, CEBPG, MEA1, ATIC, TGIF1, DOT1L, ZNF160, CCT7, ATP6V0E1, MAT2B, HSP90B1, ABHD3, DDX18, MPC2, ATP6V1C1, PLAUR, SHKBP1, NARF, DPH2, MAST4, CAMTA2, NAB1, SEC61B, GTPBP4, GRPEL1, ANKS1B, RNF167, PARP4, NAPA, FGFR1OP2, EEF1B2, CAP1, TAX1BP1, DEF6, PDE4D, ZEB2, TIMM13, SIPA1L2, GALM, MRPL36, HSPD1, KIF20B, SKP1, UBL5, ATP5F1B, RPS15, PTGER2, S100A4, EXOSC8, EIF1, EIF2S1, EIF3E, SNRPD2, PGM2L1, JAK1, GPAA1, ANKRD36, R3HCC1L, SNRPB2, CNIH1, RPL10, EZR, OASL, BAK1, SEMA7A, ATXN1, C11orf58, CMSS1, RPL26, PPA1, MCM5, MT-CO2, WIPF1, NHP2, MYDGF, ATP5F1E, RHOA, RPS3A, TNF, SLC25A6, ARHGAP10, SEC11A, BANF1, GCNA, STK24, HADHA, ITGA4, PTPRC, LAPTM4A, CCND1, REL, SEC61G, THYN1, JUNB, PHF6, PSMA2, THADA, TNFRSF4, SLC9B2, AIM2, TUBA4A, SLC20A1, USP11, RPL29, ARL13B, RPSA, RPL37A, POLB, PARK7, SLC2A3, HIVEP3, KAT6B, DHX8, RPS21, PSEN1, NFKBIA, PDZD11, YWHAB, SYAP1, CNIH4, ICAM3, EPRS1, PSMD11, ADD3, ANXA7, RPS27L, CCNDBP1, GCC2, MYC, PHACTR2, PDIA6, DPF2, GLUL, PIK3C2A, TM2D2, HNRNPF, CRIPT, TRAPPC1, CYCS, ARHGEF1, PBXIP1, PSAP, LCP1, CD4, TSHZ2, HSPA5, STARD4, EPC1, BMI1, EDF1, TNFRSF12A, VIM, PLK3, RORA, PDCD6, STAT4, MED21, CD2, PRMT2, URB2, RPLP1, RNPS1, TMEM14B, SFT2D2, SIRT2, CDC42EP3, MT-CO1, PES1, RB1CC1, CXCR5, TRAF3IP3, CD59, UTP11, THAP4, ZAP70, DCTN3, RSRP1, TMCO1, BCCIP, LYST, PJA2, HPF1, RNASET2, PRF1, SSB, FTL, MT2A, RABGAP1L, SHMT2, INPP5K, NMB, SCML1, RFTN1, ALDOA, RPL31, NINJ1, XRN1, ICOS, MX1, RPL35, SNAP23, PEX3, STMN1, RPS18, CPM, CCDC82, TMSB10, SDF2, NUCLEOLIN, APRT, SNRPF, SLC75A1, RPL23A, LAMP2, TANK, PKM, DRC9, GAPDH, ELMO1, METTL26, RUNX3, TMEM50B, PSMD13, CDK4, HAGH, PHB2, ZDHHC12, GPATCH4, PSME2, HLA-DPB1, RGS2, ELP5, PIM3, RCAN1, HNRNPLL, CARS2, RORC, YIPF5, HNRNPDL, RPL35A, CCPG1, TNIP3, ATP6AP1, FYN, PLEK, ARHGDIB, RPL27, PIN4, RPF2, KRI1, ISG15, PHLDA1, CIB1, IL21, ASCC1, CISD3, CHORDC1, LIMS1, PRMT1, ANXA1, LTA, HCLS1, PHB1, ID2, ETS2, TMEM59, EEF1A1, GPRIN3, KCNK5, LIMD2, RACK1, HLA-DRA, IL12RB2, CCL4L2, WRAP73, FBXO38, PIK3IP1, TNFSF8, IL23A, RPL13A, EAPP, MFNG, EIF5B, RNF34, TBC1D4, SH2D2A, GMFG, NOP10, TOX, HMGN1, CLK1, CD109, PMAIP1, RDH10, IL21R, RGS16, NKG7, SYF2, INPP5F, PRDM1, JAML, FABP5, CCL20, IL13, NDUFB10, ZNG1A, UQCR10, RPS5, GPR171, NDUFAF4, IL17F, DUSP4, MYL12B, C1QBP, ANP32B, TRABD2A, EIF5A, SOD1, COX4I1, FASLG, PPP1CA, TNFSF9, PAICS, USP33, SPCS1, TIMM8A, CDC50A, AGPAT5, DCXR, ATP5IF1, DOCK10, SLC3A2, ATRAID, TBL1X, CD69, PNPLA8, ACAD8, HSP90AB1, F5, ETV7, NOP58, TRAFD1, SPPL2A, LSM7, LRRFIP2, SERINC3, RPS4X, IL2, MCOLN2, TKT, CALM1, GLS, RSL1D1, PAXX, IL18RAP, IFITM1, MPHOSPH8, NDUFB2, RPL7, ECE1, BCL2A1, BTF3, PAIP2, TUT7, VDAC1, PSMA7, ACTB, EIF3D, SP100

Column: 41467_2025_56363_MOESM6_ESM.xlsx-Feuil1-Supplementary_Data_4_List_of_genes_used_for_the_gene_set_score_analysis
Genes (50): ALOX5AP, LMNA, HERPUD1, SRGN, ANKRD28, S100A6, PRDM1, TGFB1, VIM, MAF, S100A10, RGS1, BHLHE40, SH3BGRL3, GNA15, ANXA5, TXN, GLUL, LGALS3, SAP30, ANXA2, NFKBIA, FTH1, CEBPD, LGALS1, TAGLN2, DUSP5, DUSP4, RNF19A, SLC7A5, EZR, AHNAK, RBPJ, ZFP36L2, COTL1, GAPDH, BATF, S100A11, PLIN2, TNFAIP3, SAMSN1, HMGB2, ZFP36, KLF6, PHLDA1, ANXA1, CTLA4, S100A4, STING1, B2M

Column: 41467_2025_56363_MOESM6_ESM.xlsx-Feuil1-Unnamed_1
Genes (49): CDKN1A, TNF, GNA13, CDK2AP2, SMCHD1, BIRC3, MPZL3, ANKRD28, PTMA, ATF4, ATP1B3, ZFP36L1, SLC38A2, RORA, AKAP13, TGIF1, PPP1R2, TUBA1B, STMN1, TUBB4B, OAZ1, HMGB2, PRDM1, TIPARP, NR3C1, CKB, H2AZ1, TSPYL2, MAP2K1, VIM, BTG1, ZFP36L2, BCL6, CXCR4, AHR, YY1, PTGER4, RSRP1, TGFB1, BATF, GPAT3, HERPUD1, BRD2, ATP1A1, TUBB, ZC3HAV1, EZR, SRGN, LGALS1

Column: 41467_2025_56363_MOESM6_ESM.xlsx-Feuil1-Unnamed_2
Genes (48): JUND, SESN1, IL7R, RORA, SPRY1, ZFP36, TMIGD2, CNOT10, MYADM, H1-10, CCNH, RGS1, EZR, CKLF, VIM, ANKRD28, FAS, KLF6, BTG1, TSC22D3, UBC, PPP1R15A, RASGEF1B, LDLRAD4, SRSF7, KLRB1, CCL5, TNFAIP3, SAMSN1, CCR9, ITGAE, ODF2L, ANXA1, SAP30, B2M, PDE4D, CD55, GPR171, ITGA1, TSPYL2, AREG, SLC7A5, CD160, ATF3, MT-ND2, SMIM3, GFPT2, NR3C1

Column: 41467_2025_56363_MOESM6_ESM.xlsx-Feuil1-Unnamed_3
Genes (50): TIGIT, KPNA2, GEM, MAF, JUNB, ETV7, SRGN, TENT5C, TNFRSF4, CXCR6, ITM2A, UBB, CD200, CST7, GADD45G, PDCD1, ASB2, TOX2, TNFRSF18, TOX, CREM, H3-3B, GK, CD74, HSP90AA1, MYL6, CTLA4, HSPE1, UBC, NMB, ICOS, ZNF331, HLA-A, GFOD1, NR4A3, GAPDH, B2M, IL32, RGS1, GZMA, RGS2, CXCL13, PFN1, RNF19A, HSPA1B, ATP1B3, NR4A2, DUSP5, DUSP4, DUSP2

Column: 41467_2025_56363_MOESM6_ESM.xlsx-Feuil1-Unnamed_4
Genes (47): BATF, PTTG1, ADAM19, TOX, RHBDD2, DNPH1, DUSP4, ICOS, RBPJ, NDFIP2, GAPDH, ENTPD1, RAB11FIP1, TOX2, MAF, CREM, ETV7, TNFRSF18, PDE7B, RGS1, RNF19A, EPSTI1, CCDC50, TRPS1, TIGIT, IL21, PDCD1, PKM, ITM2A, HAVCR2, SIRPG, CDKN2A, CTLA4, ZBED2, LYST, CTSD, F2R, CXCL13, ASB2, TNFSF8, SRGN, AKAP5, BST2, IGFLR1, CD82, PHTF2, IFNG

Column: 41467_2025_56363_MOESM6_ESM.xlsx-Feuil1-Unnamed_5
Genes (49): CRIP1, TPI1, ETV7, TNFRSF18, CXCL13, SRGN, S100A11, LGALS3, TIGIT, NICOL1, LAIR2, MT2A, LAG3, HLA-A, MYL6, NR3C1, HLA-B, ALOX5AP, ZNRF1, SH3BGRL3, COTL1, CTSB, DUSP4, TYMP, SPOCK2, SH2D2A, CD99, PDCD1, S100A4, PTMS, LGALS1, HLA-C, TNFRSF4, CD7, CST7, IFITM2, ITM2A, PGAM1, ARPC1B, CLIC1, MIF, CTSD, STING1, KLRB1, CYBA, CKLF, CTLA4, OAZ1, B2M

Column: 41467_2025_56363_MOESM6_ESM.xlsx-Feuil1-Unnamed_6
Genes (49): ANKRD28, TNFRSF4, BST2, BATF, LGALS1, SNX9, TYMP, ARID5B, NDUFV2, GAPDH, TPI1, PKM, LIMS1, DUSP4, ZNRF1, S100A11, KLRB1, CTLA4, CXCR6, LGALS3, RBPJ, PDCD1, LAIR2, S100A4, CTSB, SRGN, CD7, ZBED2, ENO1, TNFRSF18, MAF, MYL6, LAG3, TSHZ2, LAPTM5, CXCL13, UCP2, PGAM1, PTMS, SLA, PRDM1, ALOX5AP, SPOCK2, CD4, NR3C1, FKBP5, ETV7, STING1, TIMP1

Column: 41467_2025_56363_MOESM10_ESM.xlsx-Feuil1-Supplementary_Data_8_List_of_the_significant_genes_per_cluster_identified_in_the_figure_3
Genes (195): WNK1, CXCR4, PCNX1, ADGRG1, LY6E, TNRC6B, SPTAN1, SFPQ, NOSIP, AHNAK, RESF1, GPRIN3, KMT2C, NKG7, STAM, GZMH, CD84, VPS13C, GZMA, ANXA5, MACF1, RNF213, ZNF292, APMAP, PLCG2, TUT4, SMCHD1, SMG1, ANKRD44, CTSC, GLS, ATM, RTKN2, ANKRD36, LITAF, HELZ, SRSF11, DUSP21, FGFBP2, FCRL6, PRKCH, ATP2B1, HLA-DQB1, SLC2A3, RASSF1, ARPC1B, LIMS1, CST7, EFHD2, ANKRD12, CYBA, ACTG1, MBNL1, DYNC1H1, HLA-DPB1, MAP3K2, ITGB2, MATK, DYNLL1, RAP1B, GBP5, GZMM, STK38, EOMES, EML4, APOBEC3G, TC2N, ITK, KDM6A, PDE3B, C12orf75, MYH9, GZMB, F5, PRSS23, MARCHF6, CD74, SPON2, HLA-DRB1, CTLA4, H1-3, ZEB2, IL2RA, BCL11B, ARAP2, H1-4, CMC1, OGA, TPP2, NFKBIZ, PSME2, IKZF2, LEF1, SYNE1, SORL1, SKAP1, GNLY, CXCR3, KAT6A, PIK3R1, HNRNPH1, KMT2A, CELF2, XRN1, LGALS1, HUWE1, ASH1L, PRRC2C, CHD2, SESN3, HERC1, ITGA4, CLIC1, C1orf21, SELL, TIGIT, KLRB1, NICOL1, SYNE2, ANK3, ATF7IP, CD81, MYBL1, MED13L, SLFN5, ANKRD11, COTL1, FOXP1, CX3CR1, CCL4, USP15, CCNL1, CD27, TNFAIP3, CTSW, CAMK4, BLTP1, DDHD1, H1-2, FCMR, BIRC6, DOCK10, SERINC5, CNN2, DDX17, TBX21, UCP2, RNF19A, GZMK, AKAP13, PRF1, RIPOR2, TTN, FCRL3, SLC4A7, USP34, HOPX, OGT, NKTR, SAMD3, CDC14A, PLEK, SLC25A5, HNRNPU, ABHD17A, S100A4, IL10RA, CHD1, MYCBP2, MCL1, MAP3K1, CD63, RSRP1, PPP1CA, ITM2A, KANSL1, KLRG1, TBC1D4, ZC3HAV1, CLK1, GAPDH, PAG1, ATP2B4, DUSP2, RORA, HLA-DPA1, UTRN, HLA-DRB5, RBM25, CCL5, MAL, FOXP3, HCST, HLA-DRA, CD226

Column: 41467_2025_56363_MOESM10_ESM.xlsx-Feuil1-Unnamed_7
Genes (194): PIK3R1, CDC14A, CD84, UTRN, CHD1, CST7, SPON2, CLK1, COTL1, PLCG2, KLRB1, MCL1, BCL11B, PAG1, GNLY, KMT2A, MED13L, RNF19A, SYNE2, CCNL1, CLIC1, FOXP1, SKAP1, GZMK, ANKRD36, CX3CR1, GBP5, GAPDH, SORL1, SLC2A3, CTSC, ZNF292, RIPOR2, CAMK4, EML4, OGA, TNRC6B, MACF1, CD81, ASH1L, LIMS1, STK38, CD27, F5, RBM25, SMG1, ATP2B4, MAP3K2, HCST, SLC25A5, SESN3, ADGRG1, NKTR, ARPC1B, CCL4, SMCHD1, C1orf21, ARAP2, SPTAN1, CYBA, PPP1CA, RSRP1, IKZF2, ANK3, FOXP3, TNFAIP3, FCMR, SYNE1, RASSF1, TTN, TBX21, EOMES, SLC4A7, HLA-DRB1, DOCK10, SAMD3, PRRC2C, PRSS23, NOSIP, GPRIN3, FCRL3, PLEK, TPP2, TC2N, ANKRD11, CXCR4, FGFBP2, KAT6A, TBC1D4, LGALS1, ACTG1, ITGA4, USP15, GZMA, PRKCH, S100A4, FCRL6, PSME2, GLS, BLTP1, NFKBIZ, IL2RA, BIRC6, MYH9, RAP1B, HELZ, EFHD2, HLA-DQB1, SELL, TUT4, UCP2, HLA-DRA, ATM, CD63, GZMH, C12orf75, H1-2, HNRNPU, RTKN2, APOBEC3G, HERC1, KANSL1, HLA-DPB1, LY6E, ITK, MARCHF6, HLA-DPA1, CCL5, SLFN5, GZMB, CNN2, DDX17, ITGB2, ATF7IP, SRSF11, IL10RA, MATK, CD74, AHNAK, RESF1, GZMM, MYCBP2, APMAP, SERINC5, VPS13C, TIGIT, WNK1, KLRG1, CTLA4, USP34, PDE3B, STAM, ABHD17A, RORA, DYNLL1, ATP2B1, ITM2A, CELF2, ANXA5, RNF213, KDM6A, HLA-DRB5, CD226, ZC3HAV1, PCNX1, DYNC1H1, NICOL1, ZEB2, MYBL1, CTSW, LITAF, OGT, HOPX, DDHD1, CMC1, AKAP13, CHD2, KMT2C, HUWE1, SFPQ, DUSP2, NKG7, MAP3K1, XRN1, LEF1, HNRNPH1, H1-4, H1-3, MBNL1, PRF1, ANKRD44, ANKRD12, CXCR3, MAL
